Paper: PMC4709177
Gene lists read by software from the paper's tables and supplementary files (Rummagene). Names were converted to human gene symbols, whatever the organism studied; row order is not kept.

Column: v1.xml-Table_2-Protein
Genes (13): ARC, ECT2, ESR2, HERC2, HSPA4, RAD23A, TSC2, UBC, UBE2D1, UBE2D2, UBE2D3, UBE2L3, UBE3A
